Paper: PMC13799413
Source: Rummagene, which extracts columns of genes from supplementary tables. Genes are given as human symbols even where the study used another organism, and not in the table's order.

Column: v1.xml-Table_1-Tumor_Target
Genes (6): CD33, TNFRSF8, TNFRSF17, EGFR, CD276, IL3RA
